Paper: PMC12356107
Gene lists read by software from the paper's tables and supplementary files (Rummagene). Names were converted to human gene symbols, whatever the organism studied; row order is not kept.

Column: v1.xml-TABLE_I-Gene_Name
Genes (10): ASH2L, FABP1, HEATR3, IFNGR2, NPTN, PPP1R10, RNF135, SDCCAG8, SNX20, TWF2
